Paper: PMC13757520 (part 1 of 3)
Source: Rummagene, which extracts columns of genes from supplementary tables. Genes are given as human symbols even where the study used another organism, and not in the table's order.

Column: v1.xml-Table_1-Protein
Genes (17): CSK CXCL10 DDR2 DLK1 DPEP1 FGFR3 FGFR4 MAPK3 MAPK9 MARK3 PDGFRA PRKD2 SOD3 SOST TNFRSF9 ULK3 VIM

Column: mmc2.xlsx-S2-Protein_name; mmc2.xlsx-S4-Protein_name; mmc2.xlsx-S5-Protein_name; mmc2.xlsx-S11-Protein_label; mmc2.xlsx-S11-Gene_symbol; and 2 more
Genes (79): ABO ADM ANTXR1 APOA1 APOE ARL4D ART4 ASIP B3GALT6 BID BRAP BTN2A1 BTN3A3 C9 CARS1 CHMP1A COL28A1 COL2A1 COL6A2 COMP CSK CXCL10 DDAH1 DDR2 DLK1 DNAJB12 DPEP1 EHBP1 FES FGFR3 FGFR4 FURIN HAPLN1 HDGF HEXIM1 HEXIM2 HHIP IBSP ING1 ITIH1 ITIH3 ITIH4 LGALS3 LRRC37A2 MANEA MAP1LC3A MAPK3 MAPK9 MARK3 MAX MGP MXRA8 MYO6 MYORG NPPC NTNG1 OGN OPLAH PBRM1 PCSK1 PCSK7 PDGFRA PIN1 PPP1R9B PRKAB1 PRKD2 PTPN9 PTPRJ SCUBE3 SERPINA1 SOD3 SOST SPOCK2 SUSD2 THBS2 TNFRSF9 ULK3 USP8 VIM

Column: mmc2.xlsx-S3-Fenland
Genes (47): ADM APOA1 ARL4D ART4 ASIP B3GALT6 BID BTN2A1 CARS1 COL28A1 COL2A1 COL6A2 CXCL10 DDR2 DLK1 DNAJB12 EHBP1 FGFR3 HDGF HEXIM1 HEXIM2 HHIP IBSP ITIH1 ITIH3 LGALS3 MANEA MAP1LC3A MARK3 MAX MGP MYORG NTNG1 OGN PBRM1 PCSK1 PCSK7 PDGFRA PIN1 SCUBE3 SERPINA1 SOD3 SOST SPOCK2 THBS2 USP8 VIM

Column: mmc2.xlsx-S3-UKBPPP
Genes (34): ABO ADM APOE BRAP C9 CHMP1A COL2A1 DDAH1 DLK1 DPEP1 EHBP1 FES FGFR4 FURIN HDGF ING1 ITIH1 ITIH3 ITIH4 LGALS3 LRRC37A2 MAX MXRA8 NPPC OGN OPLAH PCSK7 PDGFRA PPP1R9B PRKAB1 PRKD2 SOD3 SUSD2 THBS2

Column: mmc2.xlsx-S3-deCODE
Genes (39): ANTXR1 ART4 B3GALT6 BTN3A3 CARS1 COL28A1 COL2A1 COL6A2 COMP CSK DDAH1 DLK1 DNAJB12 DPEP1 EHBP1 HAPLN1 HDGF HHIP ITIH1 ITIH3 LGALS3 MAPK3 MAPK9 MAX MGP MYO6 MYORG NTNG1 OGN PCSK1 PCSK7 PTPN9 PTPRJ SCUBE3 THBS2 TNFRSF9 ULK3 USP8 VIM

Column: mmc2.xlsx-S6-Protein_name
Genes (77): ABO ADM ANTXR1 APOA1 APOE ARL4D ART4 ASIP B3GALT6 BID BRAP BTN2A1 BTN3A3 C9 CARS1 CHMP1A COL28A1 COL2A1 COL6A2 CSK CXCL10 DDAH1 DDR2 DLK1 DNAJB12 DPEP1 EHBP1 FES FGFR3 FGFR4 FURIN HAPLN1 HDGF HEXIM1 HEXIM2 HHIP IBSP ING1 ITIH1 ITIH3 ITIH4 LGALS3 LRRC37A2 MANEA MAP1LC3A MAPK3 MAPK9 MARK3 MAX MGP MXRA8 MYO6 MYORG NPPC NTNG1 OGN OPLAH PBRM1 PCSK1 PCSK7 PDGFRA PIN1 PPP1R9B PRKAB1 PRKD2 PTPN9 PTPRJ SCUBE3 SERPINA1 SOD3 SOST SPOCK2 THBS2 TNFRSF9 ULK3 USP8 VIM

Column: mmc2.xlsx-S7-Protein
Genes (39): ABO ANTXR1 APOE ART4 BID BRAP CHMP1A COL28A1 COL2A1 COL6A2 DDAH1 DLK1 DNAJB12 DPEP1 FES FGFR3 FGFR4 FURIN HHIP ITIH1 ITIH3 ITIH4 LGALS3 LRRC37A2 MANEA MARK3 MAX MGP MYORG OGN PCSK7 PTPRJ SCUBE3 SERPINA1 SOD3 THBS2 TNFRSF9 USP8 VIM

Column: mmc2.xlsx-S8-Exposure_tait
Genes (300): A4GALT ABO ABRAXAS2 ACADVL ACP1 ACP6 ACRV1 ACY1 ACYP2 ADAMTS5 ADH7 ADK ADM AKR1C4 ALPG AMY2A AMY2B ANGPTL2 ANKRD54 ANTXR1 ANXA11 APOA1 APOA4 APOC3 APOE APOL3 ARL4D ARRB1 ART4 ASF1A ASIP B3GALT6 B3GNT7 BCL10 BCR BID BOC BRAP BTN2A1 BTN3A1 BTN3A3 C9 CARS1 CCK CCL19 CCL22 CCL28 CCL5 CCL8 CCN1 CCN2 CCND2 CCS CD160 CD33 CD46 CD72 CGREF1 CHMP1A CHST4 CNP CNTNAP2 COL10A1 COL24A1 COL28A1 COL2A1 COL6A2 COL9A1 COMP CPLX1 CRELD1 CRLF1 CSK CSPG4 CXCL10 CYTL1 DAG1 DARS1 DARS2 DCTPP1 DDAH1 DDR2 DDX19A DLK1 DNAJB12 DNAJC17 DPEP1 ECM1 EFEMP1 EFNA4 EGFR EHBP1 ELOA EPHB6 EPHX2 EPO ESM1 F13B FAM171B FBLN2 FBP1 FES FGFR3 FGFR4 FLT3 FLT4 FMOD FURIN GASK1A GBP2 GCDH GCKR GDI2 GIMAP7 GLRX GNPTG GPX1 GRP GRPEL1 GUSB HAPLN1 HBEGF HDGF HDHD2 HEXIM1 HEXIM2 HGFAC HHIP HP HPGDS HSD17B7 IBSP IFNGR2 IGDCC4 IGFBP2 IGFBP6 IGHMBP2 IL6R ING1 IRAK4 ISLR2 ITGA2 ITIH1 ITIH3 ITIH4 ITIH5 KCTD5 KHK KIR2DL3 KLB KLK15 LACTB2 LGALS3 LIMA1 LMNB1 LRP4 LRRC37A2 LTA4H LTBP3 LY6D MAN2B2 MANEA MAP1LC3A MAPK3 MAPK9 MAPRE2 MARK3 MASP1 MAX MBL2 MCL1 MEGF10 MESD MET MGP MPI MXRA8 MYO6 MYORG NADK NECTIN2 NEO1 NFU1 NINJ1 NMT1 NPPA NPPB NPPC NSF NTNG1 OGN OLFM2 OMG OPLAH OSMR PACSIN3 PAM PAPPA PARK7 PBRM1 PBXIP1 PCDH7 PCSK1 PCSK7 PDE5A PDGFC PDGFRA PER3 PHACTR2 PIKFYVE PIN1 PLA2G1B PLA2G2A PLAAT2 PLCG1 PLD3 PLXND1 PNP PODXL2 POFUT3 POGLUT3 POR PPA2 PPP1R14A PPP1R9B PPP2R5A PREP PRKAB1 PRKD2 PROCR PRR4 PRSS27 PRSS3 PSAT1 PSMB4 PTPN9 PTPRJ PXYLP1 RAB5A RAD23B RARRES1 ROR1 RPE SCGN SCO2 SCUBE3 SEMA3G SEMA4A SEMA4D SEMA6A SERPINA1 SERPINA11 SERPINF1 SERPING1 SF3B4 SHBG SHMT1 SIGLEC5 SIRPA SKAP1 SLC27A4 SLC4A1 SLIT2 SLITRK5 SLURP1 SMAD3 SOD3 SORT1 SOST SPOCK2 SPON2 STAT3 STX1A SUSD2 SUSD4 SWAP70 TBL2 TGFB1 THBS2 THBS4 THOP1 TMEM190 TNC TNFRSF11A TNFRSF19 TNFRSF6B TNFRSF9 TOP2B TRDMT1 TREML1 TXNDC5 TYMP ULK3 USP8 VIM VIT VSNL1 WARS1 WFDC5 YWHAB

Column: mmc2.xlsx-S9-Outcome_trait
Genes (271): A4GALT ABO ABRAXAS2 ACADVL ACP1 ACP6 ACY1 ACYP2 ADAMTS5 ADH7 ADK ADM AKR1C4 ALPG AMY2A AMY2B ANKRD54 ANTXR1 APOA1 APOC3 APOE APOL3 ARL4D ARRB1 ART4 ASF1A B3GALT6 BCL10 BID BRAP BTN2A1 BTN3A1 BTN3A3 C9 CARS1 CCK CCL19 CCL22 CCL28 CCL5 CCL8 CCN1 CCN2 CCND2 CCS CD160 CD33 CD46 CD72 CGREF1 CHMP1A CHST4 CNP CNTNAP2 COL10A1 COL24A1 COL28A1 COL2A1 COL6A2 COL9A1 COMP CPLX1 CRELD1 CRLF1 CSK CXCL10 DARS1 DARS2 DCTPP1 DDAH1 DDR2 DDX19A DLK1 DNAJB12 DNAJC17 DPEP1 ECM1 EFEMP1 EGFR EHBP1 ELOA EPHB6 EPHX2 EPO ESM1 F13B FBP1 FES FGFR3 FGFR4 FLT3 FLT4 FMOD FURIN GASK1A GBP2 GCDH GCKR GDI2 GIMAP7 GLRX GNPTG GPX1 GRP GRPEL1 GUSB HAPLN1 HBEGF HDGF HDHD2 HEXIM1 HEXIM2 HGFAC HHIP HPGDS HSD17B7 IBSP IFNGR2 IGFBP2 IGFBP6 IGHMBP2 IL6R IRAK4 ISLR2 ITGA2 ITIH1 ITIH3 ITIH4 ITIH5 KCTD5 KHK KIR2DL3 KLB KLK15 LACTB2 LGALS3 LIMA1 LMNB1 LRP4 LRRC37A2 LTA4H LTBP3 LY6D MANEA MAP1LC3A MAPK3 MAPK9 MAPRE2 MARK3 MAX MBL2 MCL1 MEGF10 MESD MET MGP MXRA8 MYO6 MYORG NADK NECTIN2 NEO1 NFU1 NINJ1 NMT1 NPPA NPPB NPPC NSF NTNG1 OGN OLFM2 OMG OPLAH OSMR PACSIN3 PAM PAPPA PARK7 PBRM1 PBXIP1 PCDH7 PCSK1 PCSK7 PDE5A PDGFC PDGFRA PHACTR2 PIKFYVE PIN1 PLA2G1B PLA2G2A PLAAT2 PLCG1 PLD3 PLXND1 PNP PODXL2 POFUT3 POGLUT3 POR PPA2 PPP1R14A PPP2R5A PREP PROCR PRR4 PRSS27 PRSS3 PSAT1 PSMB4 PTPN9 PTPRJ PXYLP1 RAB5A RAD23B RARRES1 ROR1 RPE SCGN SCO2 SCUBE3 SEMA3G SEMA4A SEMA4D SEMA6A SERPINA1 SERPINA11 SERPINF1 SERPING1 SHBG SHMT1 SIGLEC5 SIRPA SKAP1 SLC27A4 SLC4A1 SLIT2 SLITRK5 SLURP1 SMAD3 SOD3 SORT1 SOST SPOCK2 SPON2 STAT3 STX1A SWAP70 TBL2 TGFB1 THBS2 THBS4 THOP1 TMEM190 TNC TNFRSF11A TNFRSF19 TNFRSF6B TNFRSF9 TRDMT1 TREML1 TXNDC5 TYMP ULK3 USP8 VIM VIT WARS1 WFDC5 YWHAB

Column: mmc2.xlsx-S13-AllOA
Genes (1119): ABL1 ACAA1 ACAN ACE2 ACHE ACOT13 ACP1 ACP5 ACTA2 ACTN2 ACVRL1 ADA ADA2 ADAM12 ADAM8 ADAM9 ADAMTS13 ADAMTS15 ADAMTS8 ADAMTSL2 ADGRG1 ADGRG2 ADIPOQ ADM AFP AGER AGR2 AGRN AHCY AHNAK2 AHSG AIFM1 AKT2 ALCAM ALDH3A1 ALPP AMBP AMIGO2 AMN AMY2A AMY2B ANGPT2 ANGPTL1 ANGPTL7 ANKMY2 ANKRD54 ANPEP ANXA10 AP1G2 AP3B1 APCS APOA2 APOA4 APOBR APOH APOL1 APOM APPL2 APRT ARAF AREG ARF6 ARFIP1 ARG1 ARHGAP45 ARHGEF1 ARHGEF10 ARHGEF12 ARL13B ARL2BP ART3 ASGR1 ASGR2 ASPN ASRGL1 ATG16L1 ATOX1 ATP6V1G1 ATRAID ATXN2L AXIN1 AZI2 B2M B3GNT7 B4GALT1 BACH1 BAG3 BAG4 BAG6 BANK1 BAX BCAN BCAT1 BCHE BCL2 BCL2L1 BCL2L11 BCR BGLAP BIN2 BLMH BLOC1S3 BLVRB BMPER BNIP3L BOC BOLA1 BPIFA2 BPIFB1 BRAP BRK1 BSG BST2 BTC BTN2A1 BTN3A2 C1QA C1R C1RL C1orf116 C3 C4BPB C5 C6orf58 C9orf40 CA1 CA12 CA14 CA2 CA4 CA6 CA9 CACNB3 CACYBP CALCOCO1 CALCOCO2 CAMKK1 CAMSAP1 CANT1 CAPG CAPS CASP2 CASP3 CASP7 CAT CBLIF CBLN4 CC2D1A CCDC80 CCL15 CCL16 CCL17 CCL18 CCL19 CCL20 CCL21 CCL23 CCL25 CCL27 CCL3 CCL7 CCN3 CCN4 CD14 CD163 CD164 CD207 CD244 CD27 CD274 CD276 CD28 CD300A CD300C CD300E CD300LF CD300LG CD302 CD4 CD40 CD46 CD48 CD5 CD55 CD58 CD59 CD6 CD69 CD7 CD70 CD74 CD79B CD80 CD83 CD84 CD93 CD99 CD99L2 CDC26 CDC27 CDC42BPB CDCP1 CDH2 CDH5 CDH6 CDHR1 CDHR2 CDKN1A CDKN2D CDNF CDSN CEACAM1 CEACAM16 CEACAM5 CEACAM6 CEBPB CELA2A CELA3A CENPF CEP170 CEP20 CEP43 CEP85 CETN2 CETN3 CFD CFH CFHR2 CFHR4 CFHR5 CFI CGA CGREF1 CHCHD10 CHCHD6 CHGA CHI3L1 CHIT1 CHMP6 CHRDL1 CHRDL2 CIRBP CKAP4 CKB CLEC14A CLEC1A CLEC4A CLEC4D CLEC4G CLEC5A CLGN CLIP2 CLMP CLPP CLPS CLTA CLU CMC1 CMIP CNDP1 CNPY4 CNST CNTN1 CNTN2 CNTN3 CNTN5 COL15A1 COL18A1 COL1A1 COL24A1 COL28A1 COL3A1 COL4A1 COL5A1 COL6A3 COL9A1 COLEC12 COMMD1 COMP CORO1A CPA2 CPB1 CPM CPXM2 CRACR2A CRELD1 CRELD2 CRHBP CRIM1 CRIP2 CRISP2 CRISP3 CRKL CRLF1 CRTAC1 CRTAM CRYBB1 CRYZL1 CSF1 CSF3 CSPG4 CSRP3 CST1 CST3 CST5 CSTB CTBS CTHRC1 CTRB1 CTRC CTSF CTSL CTSO CTSS CTSV CTSZ CX3CL1 CXADR CXCL10 CXCL14 CXCL16 CXCL17 CXCL8 CXCL9 CYB5R2 CYTL1 DAAM1 DAB2 DAG1 DBI DBN1 DBNL DCBLD2 DCN DCTD DCTN1 DCTPP1 DDAH1 DDC DDHD2 DDI2 DFFA DGKA DLG4 DLK1 DLL1 DMD DNAJA2 DNAJA4 DNAJB14 DNAJB6 DNER DNM3 DNMBP DOK1 DOK2 DPP6 DPP7 DPT DPY30 DRAXIN DSC2 DSCAM DSG2 DSG3 DTNB DTX3 EBAG9 ECI2 EDA2R EDIL3 EDN1 EEF1D EFCAB14 EFEMP1 EFNA1 EFNA4 EGFR EHBP1 EIF2AK2 EIF4G1 ELN ENAH ENO1 ENO2 ENPP5 ENPP6 ENTPD5 EPCAM EPHA2 EPHB4 EPHB6 EPPK1 EPS8L2 ERBB4 ERBIN ERN1 ERP29 ESAM ESM1 ESYT2 EVI5 F10 F11R F12 F2R F3 F7 F9 FABP1 FABP2 FABP3 FABP4 FABP5 FABP6 FADD FAM13A FAM171A2 FAM20A FAM3B FAM3C FAM3D FBLN2 FBP1 FCER1A FCER2 FCRL5 FEN1 FETUB FGD3 FGF19 FGF23 FGF5 FGFBP1 FGFBP2 FGFR2 FGL1 FIS1 FKBP14 FKBP1B FKBP4 FKBP5 FLI1 FLRT2 FNDC1 FNTA FOLR1 FOLR2 FOXO1 FOXO3 FST FSTL1 FSTL3 FUOM FYB1 GABARAP GADD45GIP1 GAL GALNT10 GALNT5 GAST GCC1 GCHFR GDF15 GDNF GFER GFRA1 GFRAL GGT1 GGT5 GHR GHRL GIGYF2 GIPC2 GIPC3 GIT1 GKN1 GLA GLO1 GM2A GMFG GNE GNPDA1 GOLGA3 GOLM2 GOPC GORASP2 GP1BA GP1BB GP2 GP6 GPNMB GPR158 GPR37 GRAP2 GRN GRPEL1 GSR GTPBP2 GUCA2A GUSB GZMH HAGH HARS1 HAVCR1 HAVCR2 HBZ HEG1 HEXIM1 HHEX HIP1R HJV HMBS HMOX1 HMOX2 HNMT HPCAL1 HPGDS HRG HS1BP3 HS3ST3B1 HSD17B14 HSDL2 HSPA2 HSPB6 HSPG2 HYAL1 HYOU1 ICA1 ICAM4 IFI30 IFNGR1 IFNGR2 IGF2R IGFBP1 IGFBP2 IGFBP3 IGFBP4 IGFBP7 IGFBPL1 IGSF8 IGSF9 IKBKG IL10 IL10RB IL12B IL12RB1 IL15 IL17RB IL18BP IL18R1 IL1R1 IL1RAP IL1RN IL2RA IL32 IL33R IL36R IL4R IL6 IL6ST IMMT IMPA1 INPP1 INPPL1 INSR IPCEF1 IQGAP2 IRAG2 IRAK1 IRAK4 ITGAM ITGB1BP2 ITGBL1 ITIH4 JAM2 JAM3 JPT2 KAZN KCTD5 KIF1C KIF22 KIFBP KIR3DL1 KIT KLF4 KLK1 KLK11 KLK15 KLK4 KLK7 KLKB1 KLRK1 KRT18 KRT19 KYNU L3HYPDH LAIR1 LAMA4 LAMP2 LAMP3 LARP1 LAT2 LATS1 LAYN LCP1 LDLRAP1 LECT2 LEFTY2 LEPR LETM1 LGALS1 LGALS3 LGALS3BP LGALS4 LGALS8 LGALS9 LILRA5 LILRB2 LILRB4 LIPF LMNB1 LMNB2 LMOD1 LONP1 LPL LPO LRG1 LRIG1 LRP1 LRP11 LRPAP1 LRRC25 LRRFIP1 LRRN1 LTA4H LTBP2 LTBP3 LTBR LXN MAD1L1 MAN1A2 MANF MANSC1 MAP2 MAP2K1 MAP2K6 MAP3K5 MAP4K5 MAPK9 MAPKAPK2 MARCO MARS1 MATN3 MAVS MCFD2 MDGA1 MDK MED18 MEGF10 MEGF9 MEP1A MEP1B MERTK MESD MFAP4 MFAP5 MFGE8 MGLL MGMT MILR1 MINDY1 MINK1 MITD1 MME MMP12 MMP3 MMP7 MNDA MOCS2 MPI MRC1 MSLN MSR1 MSRA MSTN MTDH MTSS1 MTSS2 MTUS1 MVK MYBPC1 MYDGF MYH9 MYL3 MYOC MYOM3 NAA80 NACC1 NADK NAGPA NBL1 NCAM1 NCAM2 NCAN NCF2 NCK2 NCR1 NCR3LG1 NCS1 NDUFB7 NDUFS6 NECTIN2 NECTIN4 NEFL NELL1 NELL2 NEXN NFATC1 NFE2 NFKB1 NFU1 NFX1 NHERF1 NHLRC3 NMI NOMO1 NOS1 NPC2 NPDC1 NPHS1 NPL NPTN NRCAM NRGN NRP2 NT5C1A NTF4 NUCB2 NUDC NUDT16 NUDT5 NUMB OBP2B OCLN ODAM OGA OGFR OGN OLFM4 OMD OMG OPHN1 ORM1 OSCAR OTUD7B OXCT1 OXT P4HB PACS2 PADI4 PAFAH2 PAG1 PAK4 PALM PALM2AKAP2 PAM PAXX PBLD PCDH1 PCYT2 PDAP1 PDCD1 PDCD1LG2 PDCD6 PDE5A PDGFC PDGFRA PDIA3 PDIA4 PDLIM5 PDLIM7 PDZD2 PENK PGA4 PGF PGLYRP2 PHACTR2 PHLDB1 PHOSPHO1 PIBF1 PIGR PIK3IP1 PILRA PILRB PKD1 PKD2 PKLR PLA2G15 PLA2G2A PLA2G4A PLAT PLAU PLAUR PLB1 PLCB2 PLEKHO1 PLIN1 PLIN3 PLSCR3 PLTP PLXNA4 PM20D1 PMVK PNLIP POF1B POLR2F POMC PPIB PPL PPM1F PPP1R12A PPP1R2 PPP1R9B PPP2R5A PPP3R1 PPY PRAP1 PRDX2 PRDX3 PRDX5 PRELP PRG2 PRG3 PRKAB1 PRKAR1A PRKAR2A PRKG1 PRKRA PRND PROC PROK1 PROS1 PRRT3 PRSS27 PRSS8 PSAP PSG1 PSIP1 PSMD9 PSPN PSTPIP2 PTGES2 PTH PTH1R PTN PTPN1 PTPRC PTPRN2 PTPRR PTX3 PVALB PVR PYY RAB10 RAB27B RAB33A RAB6A RARRES2 RBFOX3 RBM17 RBPMS2 REEP4 REG1A REG1B REG3A REG4 RELT REN RGCC RGS10 RHOC RILPL2 RLN2 RNASE1 RNASE4 RNASE6 RNASET2 RNF149 RNF5 ROR1 RRM2B RSPO3 S100A14 S100A16 S100P SCAMP3 SCARA5 SCARB2 SCARF1 SCARF2 SCG3 SCGB1A1 SCGN SCPEP1 SCRG1 SDC1 SDCCAG8 SEC31A SEL1L SELENOP SEMA3F SEPTIN8 SERPINA3 SERPINB1 SERPINB6 SERPINB9 SERPINC1 SERPIND1 SERPINF1 SERPING1 SERPINH1 SETMAR SFRP1 SFRP4 SH2B3 SHISA5 SIAE SIGLEC1 SIGLEC10 SIGLEC5 SIGLEC7 SIGLEC8 SIGLEC9 SIRPA SIRPB1 SIT1 SKAP1 SKAP2 SLA2 SLAMF6 SLAMF8 SLC39A14 SLMAP SMAD2 SMOC1 SMOC2 SMPD1 SMTN SNAP23 SNAP29 SNAPIN SNED1 SNX9 SOD2 SORCS2 SOST SPART SPINK1 SPINK4 SPINK5 SPINT1 SPON1 SPON2 SPP1 SPRR3 SPRY2 SPTLC1 SRC SRPK2 SSNA1 ST3GAL1 ST6GAL1 STAB2 STAMBP STAT2 STC1 STC2 STK4 STX4 STX6 STX8 STXBP1 SUGT1 SULT1A1 SUSD2 SUSD5 SYT1 SYTL4 TAB2 TACC3 TACSTD2 TAFA5 TALDO1 TANK TARBP2 TAX1BP1 TBC1D23 TBC1D5 TBCB TBCC TCN1 TCN2 TCOF1 TCTN3 TDRKH TFF1 TFF2 TFF3 TFPI2 TGFA TGFB1 TGFBI TGFBR2 TGM2 TGOLN2 THBD THBS2 THBS4 THOP1 THPO TIA1 TIMD4 TIMP4 TJAP1 TMED8 TMPRSS15 TMSB10 TNC TNF TNFAIP2 TNFRSF10A TNFRSF10B TNFRSF10C TNFRSF11A TNFRSF11B TNFRSF12A TNFRSF14 TNFRSF17 TNFRSF19 TNFRSF1A TNFRSF1B TNFRSF21 TNFRSF4 TNFRSF6B TNFRSF8 TNFRSF9 TNFSF11 TNFSF13 TNFSF13B TNFSF8 TNIP1 TNR TOMM20 TOP1 TPD52L2 TPK1 TPP1 TRAF2 TRDMT1 TREM2 TREML2 TRIAP1 TRIM25 TRIM5 TRIM58 TSC22D1 TSHB TSPAN8 TSPYL1 TST TTR TWF2 TXLNA TXNDC15 TXNDC5 TYMP UBE2L6 UBE2Z UFD1 ULBP2 UMOD USO1 USP25 UXS1 VAMP8 VASN VASP VAV3 VCAN VEGFA VMO1 VPS28 VPS37A VPS4B VPS53 VSIG10 VSIG2 VSIG4 VSIR VWA1 VWC2 VWF WARS1 WASF1 WASHC3 WFDC2 WFIKKN1 WNT9A XG XIAP XPNPEP2 YAP1 YES1 YTHDF3 YWHAQ ZBTB16 ZBTB17 ZNRD2

Column: mmc2.xlsx-S13-HipOA
Genes (294): ACAN ACHE ACTA2 ACY1 ADAM12 ADAM8 ADAM9 ADAMTS8 ADAMTSL4 ADH1B ADH4 AFP AGXT AHNAK2 AMBP ANGPT2 APOA2 APOBR APOF APOH ART3 ASAH2 ASGR1 ASGR2 ASPN ASS1 B2M B4GAT1 BCAN BCAT1 BGLAP BNIP3L BPIFA2 BRK1 BSG BTN3A2 C19orf12 C1RL C4BPB C5 C6orf58 C9 CAPG CAPS CBLN4 CCDC80 CCL14 CCL18 CCL21 CCL7 CCN3 CD274 CD276 CD300A CD300C CD300E CD300LF CD300LG CD302 CD4 CD80 CD83 CD99L2 CDCP1 CDHR2 CFD CFHR4 CFHR5 CFP CHCHD10 CHCHD6 CHGA CHI3L1 CHIT1 CKAP4 CKB CLEC14A CLEC3B CLEC4G CLEC5A CNDP1 CNTN1 CNTN2 COL18A1 COL24A1 COL4A1 COL5A1 COL6A3 COL9A1 COLEC12 COMP CRELD1 CRTAC1 CSF3 CSPG4 CSRP3 CSTB CTHRC1 CTSL CTSV CXCL8 CXCL9 DBN1 DCN DCXR DLK1 DNER DNM3 DPP6 DRAXIN DTNB DTX3 EDA2R EDN1 EFCAB14 EFNA1 EGFR ELN ENPP5 ENTPD2 EPHA2 EPHB4 EPPK1 ERBB2 ERBB4 FABP2 FABP3 FCER1A FGF23 FGFBP1 FKBP4 FLRT2 FNDC1 FST FSTL1 FTCD GALNT2 GALNT5 GAST GDF15 GFRA1 GHR GM2A GP2 GPNMB GSR GSTA1 GSTA3 HAO1 HAVCR2 HJV HMOX1 HMOX2 HPGDS HSPB6 HYOU1 ICAM2 IFI30 IFNGR2 IGFBP1 IGFBP2 IGFBP4 IGSF9 IL18BP IL1RN IL2RA IL6 INSL5 ISLR2 ITIH4 KIT KLF4 KLK4 LAIR1 LCN15 LECT2 LETM1 LGALS3 LGALS9 LILRB4 LMNB1 LMNB2 LMOD1 LPO LRG1 LRPAP1 LRRC25 LRRN1 LTA4H LTBP2 LTBR MAD1L1 MASP1 MATN3 MEP1B MILR1 MMP12 MSR1 MSTN MYOC NBL1 NCAN NCR3LG1 NCS1 NECTIN2 NELL1 NELL2 NFASC NMI NPC2 NPDC1 NPL OCLN OGN OMD OMG ORM1 OXCT1 PAEP PAFAH2 PDCD1 PDCD6 PDIA3 PGA4 PHLDB1 PKD2 PLA2G2A PLAUR PLIN3 POLR2F POSTN PPP3R1 PRCP PRELP PSAP PSAPL1 PSG1 PSIP1 PTH PTPN1 PTPRB RAB10 RARRES2 RBFOX3 RET RGMA RNASE1 RNASE4 RNASE6 RNF149 S100A12 SCARB2 SCLY SCRG1 SEL1L SEPTIN8 SERPINA12 SERPINA3 SERPINC1 SERPINH1 SEZ6L SHISA5 SIRPB1 SMOC1 SPP1 SSC4D STX8 SUSD5 TCOF1 TFRC TGFBI THBS4 TIMD4 TNC TNFRSF10B TNFRSF11A TNFRSF14 TNFRSF19 TNFRSF1A TNFRSF1B TNFRSF4 TNFRSF9 TOP1 TPK1 TREM2 TSC22D1 TSHB ULBP2 UMOD UPB1 VSIG2 XPNPEP2 YAP1 ZBTB17

Column: mmc2.xlsx-S13-KneeOA
Genes (467): ABL1 ACAN ACE2 ACHE ACTA2 ACTN2 ADA ADA2 ADAM12 ADAM9 ADAMTS8 ADGRG1 ADGRG2 ADH1B ADH4 ADIPOQ AFM AFP AGR2 AHNAK2 ALDH3A1 AMBP AMFR AMY2A AMY2B ANGPT2 ANXA10 APCS APOA2 APOL1 APOM APRT ARAF AREG ASGR1 ASGR2 ASPN ASS1 ATRAID ATXN10 AZI2 B2M B4GAT1 BCAN BCAT1 BGLAP BNIP3L BPIFA2 BPIFB1 BRK1 BSG BST2 BTC BTN2A1 C1QA C6orf58 C8B CA12 CA9 CALCOCO1 CAPG CBLN4 CCDC80 CCL15 CCL7 CCL8 CCN3 CCN4 CCT5 CD160 CD244 CD27 CD274 CD276 CD28 CD300A CD300C CD300E CD300LF CD300LG CD302 CD46 CD48 CD5 CD55 CD5L CD74 CD79B CD80 CD83 CD93 CD99 CDC26 CDC27 CDC42BPB CDCP1 CDH5 CDH6 CDHR1 CDHR2 CDNF CDSN CELA2A CELA3A CFB CFD CFP CHCHD10 CHGA CHGB CHI3L1 CHIT1 CHL1 CKAP4 CKB CLEC14A CLEC1A CLEC3B CLEC5A CNDP1 CNTN1 CNTN2 CNTN5 COL18A1 COL24A1 COL28A1 COL4A1 COL5A1 COL6A3 COL9A1 COLEC12 COMP CPA1 CPB1 CRELD1 CRIM1 CRLF1 CRTAC1 CRTAM CSPG4 CST1 CST5 CSTB CTRB1 CTRC CTSF CTSL CX3CL1 CXADR CXCL14 CXCL8 CXCL9 CYTL1 DCBLD2 DCN DCTN2 DCXR DLK1 DLL1 DMD DNER DNMBP DPP10 DPP6 DPY30 DRAXIN DSC2 DSCAM DSG2 DTNB DTX3 EDA2R EDN1 EEF1D EFCAB14 EFEMP1 EFNA1 EFNA4 EGFR EIF4G1 ELN ENAH EPHA2 EPHB4 ERBB2 ERBB3 ERBB4 ESAM ESM1 F11 FABP2 FABP3 FAM3C FAM3D FCER2 FCN2 FGA FGF23 FGFBP2 FKBP4 FKBP5 FLRT2 FNDC1 FSTL1 FURIN GALNT5 GAST GCHFR GDF15 GDNF GFRA1 GGH GGT5 GHR GIGYF2 GM2A GP2 GPD1 GPNMB GUCA2A HAVCR2 HS3ST3B1 HS6ST2 HSD11B1 HSPG2 HYAL1 HYOU1 IFI30 IFNGR1 IGFBP1 IGFBP2 IGFBP3 IGFBP4 IGFBP7 IGFBPL1 IGSF9 IKBKG IL10RB IL12B IL18BP IL18R1 IL1RAP IL1RN IL2RA IL4R IMMT INPP1 INPPL1 INSL4 IRAG2 IRAK1 ITGBL1 JAM2 KDR KIF22 KLF4 KLK4 KLKB1 KLRB1 KRT19 LAIR1 LAMP3 LAYN LCAT LDLR LEFTY2 LEP LEPR LETM1 LGALS3 LGALS4 LGALS9 LILRB4 LMNB2 LPO LRP1 LRP11 LRRC25 LRRFIP1 LRRN1 LTBP2 LTBR LY9 MAD1L1 MANSC1 MAP3K5 MAPKAPK2 MATN3 MAVS MCFD2 MDK MERTK MILR1 MINDY1 MMP12 MMP3 MOCS2 MSR1 MSTN MTSS1 MYOC NBL1 NCAM1 NCAN NCR3LG1 NCS1 NECTIN2 NECTIN4 NELL1 NELL2 NFATC1 NMI NOTCH3 NPC2 NPDC1 NPHS1 NPTN NRCAM NRP1 OCLN OGFR OGN OLFM4 OMD OPHN1 OSCAR OXT PAEP PAFAH2 PAMR1 PCDH1 PDCD1 PDCD1LG2 PDGFRA PGA4 PHLDB1 PHOSPHO1 PIGR PIK3IP1 PKD2 PLA2G15 PLA2G2A PLAU PLAUR PLEKHO1 PLIN3 PNLIP POF1B POMC POSTN PPP1R9B PPP3R1 PPY PRCP PRDX1 PRDX6 PRELP PRG2 PSAP PSG1 PSME2 PSPN PTN PTPN1 PTPRB RAB6A RBFOX3 RBP2 REG1A RHOC RNASE1 RNASE6 RNASET2 RNF149 ROBO2 ROR1 SCARB2 SCARF2 SCGN SCRG1 SELENOP SEPTIN8 SERPINB6 SERPINI2 SHISA5 SIGLEC1 SIGLEC9 SIRPB1 SMAD5 SMOC1 SMPD1 SMTN SNAPIN SNX9 SPART SPINT1 SPON1 SPON2 SPP1 SRPX SSC4D STAMBP STAT2 STC1 STC2 STX4 SUSD5 TAB2 TAFA5 TCN1 TCN2 TDRKH TFF1 TFF2 TFF3 TFPI2 TGFBI TGFBR2 TGOLN2 THBD THBS2 THY1 TIMD4 TIMP2 TLR3 TNC TNF TNFRSF10A TNFRSF10B TNFRSF11A TNFRSF11B TNFRSF12A TNFRSF14 TNFRSF19 TNFRSF1A TNFRSF1B TNFRSF21 TNFRSF4 TNFRSF8 TNFRSF9 TNFSF13 TPK1 TRAF2 TREM2 TSHB TYMP UBE2L6 ULBP2 UMOD UPB1 USP25 VCAM1 VNN1 VPS37A VSIG2 VSIG4 VWC2 WASF1 WASHC3 WFIKKN1 WNT9A XG XIAP XPNPEP2 YAP1 ZBTB17 ZNRD2

Column: mmc2.xlsx-S13-KneeHipOA
Genes (783): ABL1 ACAN ACE2 ACHE ACTA2 ACTN2 ACY1 ADA ADA2 ADAM12 ADAM8 ADAM9 ADAMTS13 ADAMTS8 ADAMTSL4 ADGRG1 ADGRG2 ADH1B ADH4 ADIPOQ AFM AFP AGR2 AGXT AHCY AHNAK2 ALDH3A1 AMBP AMFR AMY2A AMY2B ANGPT2 ANGPTL4 ANKMY2 ANXA10 AP1G2 AP3B1 APOA2 APOH APOL1 APOM APPL2 APRT ARAF AREG ARFIP1 ARHGAP45 ARHGEF10 ARHGEF12 ARL13B ARL2BP ART3 ASGR1 ASGR2 ASPN ASS1 ATG16L1 ATOX1 ATP6V1G1 ATRAID ATRN ATXN10 AXIN1 AZI2 B2M B4GALT1 B4GAT1 BAG4 BAG6 BAX BCAM BCAN BCAT1 BGLAP BIN2 BLNK BLOC1S3 BNIP3L BPIFA2 BPIFB1 BRAP BRK1 BSG BST2 BTC BTD BTN2A1 BTN3A2 C1QA C1RL C2 C4BPB C5 C6orf58 C8B C9 CA12 CA5A CA9 CACYBP CALCOCO1 CALCOCO2 CAMSAP1 CANT1 CAPG CASP2 CASP3 CBLN4 CCDC80 CCL14 CCL15 CCL18 CCL21 CCL3 CCL7 CCL8 CCN3 CCN4 CCN5 CCT5 CD101 CD164 CD27 CD274 CD276 CD28 CD300A CD300C CD300E CD300LF CD300LG CD302 CD4 CD40 CD46 CD5 CD5L CD69 CD7 CD74 CD79B CD80 CD83 CD93 CD99 CD99L2 CDC26 CDC27 CDC42BPB CDCP1 CDH6 CDHR1 CDHR2 CDK5RAP3 CDNF CDSN CELA2A CELA3A CEP170 CEP85 CETN2 CFB CFD CFHR5 CFP CGREF1 CHAC2 CHCHD10 CHCHD6 CHGA CHGB CHI3L1 CHIT1 CHL1 CHRDL1 CHRDL2 CIRBP CKAP4 CKB CLEC14A CLEC1A CLEC3B CLEC4G CLEC5A CLEC7A CLIP2 CLTA CNDP1 CNTN1 CNTN2 CNTN5 COL18A1 COL1A1 COL24A1 COL28A1 COL3A1 COL4A1 COL5A1 COL6A3 COL9A1 COLEC12 COMMD1 COMP CORO1A CPA2 CPB1 CRACR2A CRELD1 CRIM1 CRISP2 CRKL CRLF1 CRTAC1 CRTAM CRYBB1 CRYGD CRYZL1 CSF1 CSF3 CSNK2A1 CSPG4 CSRP3 CST1 CST3 CST5 CSTB CTRB1 CTRC CTSL CX3CL1 CXADR CXCL10 CXCL14 CXCL8 CXCL9 CYTL1 DBI DBN1 DBNL DCBLD2 DCN DCTD DCTN2 DCXR DDAH1 DDHD2 DFFA DLK1 DLL1 DMD DNER DNM3 DNMBP DOK2 DPP10 DPP6 DPY30 DRAXIN DSC2 DSCAM DSG2 DTNB DTX3 EBAG9 ECHDC3 ECI2 EDA2R EDN1 EEF1D EFCAB14 EFEMP1 EFNA1 EFNA4 EGFR EHBP1 EIF2AK2 EIF4G1 ELN ENAH ENO1 ENO2 ENO3 ENPP5 ENPP6 ENTPD2 ENTPD5 EPHA2 EPHB4 EPPK1 ERBB2 ERBB4 ERBIN ESAM ESM1 ESYT2 F11R F2R FABP2 FABP3 FABP5 FAM13A FAM3C FAM3D FBLN2 FCER1A FCER2 FCN2 FGF23 FGFBP1 FGFBP2 FGL1 FKBP14 FKBP4 FKBP5 FLRT2 FNDC1 FST FSTL1 FTCD FURIN GALNT10 GALNT5 GAST GCC1 GCHFR GDF15 GDNF GFRA1 GGH GGT5 GHR GIGYF2 GIPC2 GIPC3 GIT1 GLO1 GM2A GNE GOPC GP1BB GP2 GPD1 GPI GPNMB GPR158 GRN GSR GSTA1 GSTA3 GUCA2A HAO1 HARS1 HAVCR2 HBZ HEXIM1 HHEX HJV HMOX1 HMOX2 HPCAL1 HPGDS HRC HS6ST2 HSD11B1 HSD17B14 HSPA2 HSPB1 HSPB6 HSPG2 HYAL1 HYOU1 ICA1 ICAM2 IFI30 IFNGR1 IFNGR2 IGFBP1 IGFBP2 IGFBP3 IGFBP4 IGFBP7 IGFBPL1 IGSF8 IGSF9 IKBKG IL10 IL10RB IL12B IL12RB1 IL15 IL17RB IL18BP IL18R1 IL1RAP IL1RN IL2RA IL2RG IL32 IL4R IL6 IMMT IMPA1 INPP1 INPPL1 INSL4 IQGAP2 IRAG2 IRAK1 ISLR2 ITGB1BP2 ITIH3 ITIH4 JAM2 JAM3 KAZN KCTD5 KDR KIF1C KIF22 KLF4 KLK1 KLK4 KLKB1 KLRB1 KRT19 LACTB2 LAIR1 LAMP3 LARP1 LAYN LCAT LCN15 LDLR LECT2 LEFTY2 LEP LEPR LETM1 LGALS1 LGALS3 LGALS4 LGALS9 LILRB4 LILRB5 LIPF LMNB1 LMNB2 LMOD1 LPO LRG1 LRP1 LRP11 LRRC25 LRRFIP1 LRRN1 LRTM2 LTA4H LTBP2 LTBR MAD1L1 MANSC1 MAP2 MAP2K1 MAP2K6 MAP3K5 MAP4K5 MAPK9 MAPKAPK2 MARS1 MASP1 MATN3 MAVS MCFD2 MDK MEP1B MERTK MESD MFAP5 MILR1 MINDY1 MINK1 MITD1 MMP12 MMP3 MMP7 MOCS2 MSR1 MSTN MTSS1 MUC13 MYBPC1 MYH9 MYOC MZT1 NACC1 NBL1 NCAM1 NCAN NCR3LG1 NCS1 NDUFS6 NECTIN2 NECTIN4 NELL1 NELL2 NEXN NFATC1 NFE2 NMI NOTCH3 NPC2 NPDC1 NPHS1 NPL NPTN NPY NRCAM NRP1 NRP2 NT5C1A NUCB2 NUDC NUDT5 NXPH1 OCLN OGFR OGN OLFM4 OMD OMG OPHN1 OSCAR OTUD7B OXCT1 OXT PACS2 PAEP PAFAH2 PAG1 PAGR1 PALM PALM2AKAP2 PAMR1 PAXX PCBD1 PDCD1 PDCD1LG2 PDCD6 PDE5A PDGFRA PDIA3 PDIA4 PDLIM5 PDLIM7 PDZD2 PGA4 PGF PGLYRP2 PHLDB1 PHOSPHO1 PIBF1 PIGR PIK3IP1 PKD2 PLA2G2A PLAU PLAUR PLCB2 PLEKHO1 PLIN3 PLSCR3 PMS1 PNLIP POF1B POLR2F POMC POSTN PPM1F PPP1R12A PPP1R2 PPP1R9B PPP3R1 PPY PRCP PRDX1 PRDX6 PRELP PRG2 PRKAB1 PRKAR1A PRKG1 PRND PROK1 PSAP PSAPL1 PSCA PSG1 PSIP1 PSPN PSTPIP2 PTGES2 PTGR1 PTH PTN PTPN1 PTPRB PTPRZ1 PTX3 RAB10 RAB27B RAB6A RBFOX3 RBM17 RBP2 RBPMS2 REEP4 REG1A REG1B REG4 RET RGS10 RHOC RILPL2 RNASE1 RNASE4 RNASE6 RNASET2 RNF149 RNF5 ROBO2 ROBO4 ROR1 S100A12 S100P SAMD9L SCAMP3 SCARB2 SCARF1 SCARF2 SCLY SCRG1 SDCCAG8 SEL1L SELENOP SEPTIN8 SERPINA4 SERPINB1 SERPINB6 SERPINB8 SERPINB9 SERPINH1 SERPINI2 SEZ6L SGSH SHISA5 SIGLEC1 SIGLEC5 SIGLEC9 SIRPB1 SKAP2 SLAMF6 SLMAP SMAD5 SMOC1 SMTN SNAP23 SNAPIN SNRPB2 SNX9 SOD2 SPART SPINK1 SPINK4 SPINT1 SPON1 SPON2 SPP1 SPTLC1 SRC SRPX SSC4D SSNA1 ST3GAL1 STAMBP STAT2 STC1 STC2 STK4 STX4 STX6 STX8 SUGP1 SULT1A1 SUSD5 TAB2 TACC3 TAFA5 TARBP2 TAX1BP1 TBC1D23 TBC1D5 TBCB TBCC TCN1 TCN2 TCOF1 TDRKH TFF1 TFF2 TFF3 TFPI2 TFRC TGFB1 TGFBI TGFBR2 TGOLN2 THBD THBS2 THBS4 THY1 TIMD4 TIMP2 TIMP4 TJAP1 TLR3 TMED8 TMSB10 TNC TNF TNFAIP2 TNFRSF10A TNFRSF10B TNFRSF11A TNFRSF11B TNFRSF12A TNFRSF14 TNFRSF19 TNFRSF1A TNFRSF1B TNFRSF21 TNFRSF4 TNFRSF8 TNFRSF9 TNFSF13 TNIP1 TPK1 TRDMT1 TREM2 TRIM25 TSC22D1 TSHB TXLNA TXNDC5 TYMP UBE2L6 ULBP2 UMOD UPB1 USP25 VAMP8 VAT1 VAV3 VCAM1 VEGFA VNN1 VPS37A VSIG2 VSIG4 VSNL1 VWC2 WASF1 WASHC3 WFDC2 WFIKKN1 WNT9A XG XIAP XPNPEP2 YAP1 YES1 ZBTB16 ZBTB17 ZNRD2

Column: mmc2.xlsx-S13-SpineOA
Genes (246): ACAN ACE2 ACVRL1 ADAM12 ADAM9 ADAMTS8 ADM AFP AGR2 AGRN AHSG ALDH3A1 ALPP AMBP AMY2B ANXA10 APOH APOM AREG ASGR1 B4GALT1 BCAN BGLAP BOC BPIFA2 BSG BST2 BTN2A1 C4BPB C6orf58 CA6 CAPS CBLIF CBLN4 CCL21 CCN3 CD274 CD276 CD300A CD300C CD300E CD300LF CD302 CD4 CD5 CD74 CD79B CD80 CD83 CD99L2 CDCP1 CEACAM5 CEACAM6 CELA2A CELA3A CFD CHCHD10 CHGA CHI3L1 CHIT1 CHRDL2 CKAP4 CLEC14A CLPS CNTN1 CNTN5 COL18A1 COL6A3 COL9A1 COLEC12 CPA2 CPB1 CPM CPXM2 CRELD1 CRISP2 CSF1 CSRP3 CST3 CSTB CTRB1 CTRC CTSL CTSO CXADR CXCL14 CXCL17 CXCL9 DCBLD2 DCN DNER DPP6 DSC2 DSCAM EDA2R EFCAB14 EFNA1 EFNA4 EGFR ELN EPHA2 FABP3 FAM3D FBLN2 FETUB FGF19 FOLR2 FST FSTL3 GAST GDF15 GFRA1 GGT5 GM2A GNLY GP2 GPNMB GUSB HAVCR2 HEPACAM2 HPGDS HSPB6 HYAL1 ICAM4 IFI30 IGFBP3 IGFBP4 IL10RB IL15 IL18BP IL18R1 IL1RAP IL2RA ITGA11 ITGAV KLK4 KRT19 LAIR1 LAMP3 LAYN LEFTY2 LGALS3 LGALS4 LGALS9 LILRB4 LMNB2 LPO LRP11 LRRC25 LRRN1 LTBR MATN3 MB MERTK MMP12 MMP3 MSLN MSR1 MYBPC1 NCR3LG1 NCS1 NECTIN2 NEFL NELL1 NPC2 NTRK3 OCLN ODAM OGN OMG OSCAR PALM2AKAP2 PDCD1 PGA4 PHLDB1 PHOSPHO1 PIGR PIK3IP1 PILRA PLA2G1B PLAUR PLTP PNLIP POF1B POMC PON3 PRELP PRND PRSS8 PSAP PSPN PTN PTPRF PTX3 RAB6A RBFOX3 REG1B REN RNASE6 RNF149 RRM2B SCARB2 SCRG1 SELENOP SEMA3F SERPIND1 SERPINF1 SFTPA2 SHISA5 SIRPB1 SIT1 SPON2 SPP1 SPRR3 TCN1 TCTN3 TFF1 TFF2 TFF3 TGFBR2 TGOLN2 THBD TNFRSF10A TNFRSF10B TNFRSF11A TNFRSF12A TNFRSF14 TNFRSF1A TNFRSF1B TNFRSF4 TNFRSF9 TNFSF11 TNFSF13 TNFSF13B TNR TREM2 TSHB ULBP2 UMOD VMO1 VSIG2 VSIG4 VWC2 WFDC2 WFIKKN1 WNT9A
